Paper: PMC11071118
Source: Rummagene, which extracts columns of genes from supplementary tables. Genes are given as human symbols even where the study used another organism, and not in the table's order.

Column: lqae045.nxml-Table_1-TF
Genes (8): CBX8, EZH2, KAT8, LEO1, RARA, SALL1, TBP, USP7
